Paper: PMC8673678
Gene lists read by software from the paper's tables and supplementary files (Rummagene). Names were converted to human gene symbols, whatever the organism studied; row order is not kept.

Column: pone.0261254.s005.xlsx-Adrenocortical_Carcinoma-Unnamed_7
Caption: specific genes associated with CALR in different tumors and their correlations are shown in **S1 Table**  Correlation analysis of related genes and CALR in tumors based on the Regulome Explorer.(XLSX)  Click here for additional data file
Genes (461): HECTD2 UQCRHL TMED9 IFIT5 PPP1R14B YTHDC2 ZNF25 DDOST MFAP3 GRIA2 DMXL1 SYVN1 KDM3B SLC39A7 CFL1 NME1-NME2 KANSL1 MAN2B1 MRTFB ERGIC3 LCOR TMED1 MTX3 PFDN2 SIL1 SEC61B NRL TBC1D2 SREK1 CYB561 HEXB TMEM88 DDX39A BRAF FLRT1 TASOR CORO1B NPC1 FKBP2 PROS1 ZNF217 SPTBN2 CLPTM1 PPL PDCD5 S100A11 CIPC SH3BGRL3 SLC35A2 PERP KARS1 UBL5 TIMM44 KCNQ3 XPA RIPK1 KRT80 SEC61A1 COTL1 ZDHHC21 SMAD5 SLC25A27 MRPL2 CAPSL CGGBP1 PPM1A CBX7 NUDT5 NEK9 MACC1 PGF KLHDC1 DENND4C GIPC1 CEP120 CALR TUBA1C MCF2L2 DPAGT1 RPN2 PLCB4 KDELR2 NPEPPS SYNGR2 OSGIN2 MBLAC2 ERP44 RAD23A PGLS NUDT1 DUOXA2 KXD1 IGF1R ZNF484 KIAA2013 CDC14B PRKCE LSM11 SNRPA SSR4 SPG11 DNAL1 LGALS3BP SMAD1 PYGM TAF10 HFE FARSA SNAP91 GRN TMEM161A HYOU1 RAB14 CDC20 GPR21 CBLN2 TALDO1 TP53INP2 FBXL17 GLS RALY MED8 EHBP1 REPS2 HAUS8 PRDX5 RUFY2 CSTB DOK6 CIB4 MARF1 RTL6 SNRPC CNOT6L CNPY3 RRBP1 CPEB3 KIF3A POP7 CMTM3 PFN1 MAPKAPK2 NDUFS5 NUTF2 ANXA1 KCNAB1 OGA ZFYVE16 MOAP1 STAM FAM47E UQCRH SAC3D1 FAM13B CASD1 SGMS1 ECE2 MAPK14 MRPL47 DNASE2 CARM1 TSPO SCAI WDFY3 MOB3A VAMP2 TMEM147 SGIP1 GCDH PPP3CB RRP36 LMAN2 COPG1 RAPGEFL1 TPM4 DSC2 NUCB2 GPR61 UBR3 MRPL17 PRDX4 ZNF619 ZC3H6 IDS EIF4A2 TMSB10 CTU2 LONRF2 COLGALT1 PTPRE NEURL4 ERBB3 DDX49 OAZ2 SHISA5 SERPINH1 NAT16 RALGAPA1 TPO ELF3 CDK5R1 DRAP1 COPZ1 RNASEH2A UGCG GALNT17 RNF144A CANT1 TTC33 CCM2 GPX1 PSMD13 SENP7 MGAT4B MTMR4 POLK TMEM8B MAST1 SDF2L1 MAGOH TRIM21 GPI SAP30L ORMDL2 CSNK1G3 RASGEF1B DERL2 PSMG1 MRO EXOC3L2 FRMD5 RPN1 ZSCAN1 PACSIN1 MANF RAD17 FLNA RHOG CAPZB VEZF1 ISOC2 CC2D1A CENPW RUNX1 CPEB4 MPPED2 CRELD1 PDIA6 RRP1 CXCL17 SLC24A1 MLEC TM9SF1 TSTD2 RDH11 RUSC2 TOGARAM1 LYST KCNIP3 DNAJB14 TTBK2 FLT4 INPP4B TCF7L1 PSMB8 SULT1A2 SEPSECS COX4I1 SOWAHB EPB41L5 TOR3A RASEF NEGR1 TRPC1 MYO1D PDIA5 KANK2 WDR19 LMAN2L GLA KCNE3 DNM3 MOGS FNIP1 SRM PSMB9 PDIA4 WDR3 PSMD3 PTAR1 DNAJC27 MAPK8IP3 PCGF1 MIOX CCNQ SLC52A2 H4C8 STX1B PNMA5 YPEL1 EFCC1 ZNF169 BAX FKBP1A MAP1LC3A SLC8A2 CMC2 MRPL4 SIRT4 SLC61A1 ZNF141 VWA5A ZDHHC17 GNA14 GALNS YIPF2 TSC1 CRELD2 PPP1CA YBX1 PRKCSH FUBP3 WDR31 G6PC3 FLII FRYL STAC CD63 PPIB ZYX GMDS SETMAR TNRC6A LRRC59 EDEM2 NELFCD LSR SPOPL FAM161B MPDU1 SLC25A42 TG CNPY4 PLRG1 CDT1 ZNF248 TMEM214 PLVAP SLC39A1 PPFIA3 DYNLL1 BLTP1 LYN GLI3 TOMM40 ESAM TUBB NAMPT TRAPPC6B LRBA RAD18 FGF9 P4HB ST14 FHL1 DNAJB11 CTSA NME1 PDIA3 TRIM23 MRPS5 PRRT2 HM13 MEA1 CCDC124 ITPRID2 DHCR7 TUBA1B SDF4 RAPGEF4 SCN9A CAST ZBTB26 NFKBIB TXNDC12 GADD45GIP1 OSTC KIAA0825 NAA10 UBB FN1 SECISBP2 TMEM117 TMCC3 EZH1 PLOD1 MICU3 IFI30 KIAA0232 MAP2K1 CDK2AP2 HSP90B1 FBXO38 NUDT12 H2AX FAM167A GMPPA KDELR1 IL6ST STX10 WNT4 RALGPS1 LANCL1 RAB8A TCP11L2 DDHD2 LYRM7 COPE RNF181 MTAP SURF4 ST6GALNAC5 TTL ELMO1 HYCC2 RAB11FIP2 RASA1 FIGNL1 TSPAN1 GSTCD FBXO16 ENDOD1 USP25 FADD MVD PDAP1 SLC35B1 HMGXB4 OS9 CHD6 HERC1 TENT2 CHIC1 HSPA5 SLC29A4 HSD17B10 ZFP14 UBR1 SPCS2 SRPRB EBF4 CREBRF CLCNKA STXBP1 PSMB2 SLC34A2 DEPDC1B MET SEC13 PLOD3 MSI1
